Source: Rummagene, which extracts columns of genes from supplementary tables. Genes are given as human symbols even where the study used another organism, and not in the table's order.

Genes (82): OR11A1 OR56A5 OR2G2 OR2T4 OR5M3 OR5A2 OR1A1 OR4D6 OR51E1 OR6P1 OR1A2 OR51B4 OR5A1 OR51A7 OR1D2 OR2A7 OR51B5 OR2W3 OR9Q2 OR4E2 OR6M1 OR56A1 OR10H1 OR5B17 OR8K3 OR51E2 OR2T10 OR6A2 OR5D18 OR11H6 OR10A3 OR10G3 OR2A25 OR2M7 OR51S1 OR2W1 OR2AG2 OR2L13 OR11H4 OR5P3 OR4D1 OR1L3 OR52D1 OR56A4 OR2B11 OR10A6 OR7A5 OR2J2 OR52J3 OR10J5 OR10S1 OR7C1 OR2H2 OR2M4 OR8B3 OR4D9 OR10G7 OR8D1 OR51L1 OR2M3 OR5K1 OR5AC2 OR2J3 OR4Q3 OR2B3 OR7D4 OR2A4 OR5AN1 OR10G9 OR10G4 OR52H1 OR2AG1 OR2T11 OR2AT4 OR2C1 OR11H7 OR1G1 OR2T34 OR4M1 OR1C1 OR2A42 OR3A1
Column: fmolb-11-1498796.nxml-TABLE_1-Receptor_name

Paper: PMC11751049
